Paper: PMC11469105
Source: Rummagene, which extracts columns of genes from supplementary tables. Genes are given as human symbols even where the study used another organism, and not in the table's order.

Column: RN-79-137.nxml-Tabla_II-Unnamed_5
Genes (7): ANO5, CAV3, DES, DYSF, HNRNPA1, MYH7, TTN
